Source: Rummagene, which extracts columns of genes from supplementary tables. Genes are given as human symbols even where the study used another organism, and not in the table's order.

Genes (12): NSD2, SIRT2, KDM3A, HDAC5, NSD1, HDAC2, KDM1A, KDM5B, HDAC6, PRMT5, EZH2, HDAC11
Column: 12276_2018_Article_77.nxml--Gene_symbol
Caption: in NB, underlines the need for advanced preclinical studies in new therapeutic targets (Table **3**)  Potential new epigenetic targets in neuroblastoma at early preclinical research studiesNSD1WHSC1EZH2PRMT5KDM1AJMJD1AJARID1BHDAC2HDAC5HDAC6SIRT2HDAC11

Paper: PMC5938021
